Paper: PMC12086268
Gene lists read by software from the paper's tables and supplementary files (Rummagene). Names were converted to human gene symbols, whatever the organism studied; row order is not kept.

Column: i1526-6702-52-1-e248525-suppl1.pdf-0-GALK1
Genes (20): VBP1, ALDOA, PDCD5, SERPINA3, CD163, ENO3, CNDP2, PSME1, ANXA5, NAMPT, TPPP, CKM, CUTA, SIAE, PSME2, CSDC2, FAHD1, DBI, CRP, GPT
